Paper: PMC5785872
Source: Rummagene, which extracts columns of genes from supplementary tables. Genes are given as human symbols even where the study used another organism, and not in the table's order.

Column: 13008_2018_Article_34.nxml--Gene_name
Caption: cycle (GO:0000278; fold enrichment = 3.83, p = 2.93E−23, Fisher Exact Bonferroni). In Table **1**  Cell cycle proteins identified in the mass spec experimentCDC5LCDC37CDC42CDC73CDK11ACDK11BCUL4ACUL4BHDAC1MAD1L1MCM2MCM3MCM4MCM5MCM6MCM7PCNAPRKDCRAD21SMC1ASMC2SMC3SMC4YWHABYWHAEYWHAGYWHAHYWHAZ
Genes (28): CDC37, CDC42, CDC5L, CDC73, CDK11A, CDK11B, CUL4A, CUL4B, HDAC1, MAD1L1, MCM2, MCM3, MCM4, MCM5, MCM6, MCM7, PCNA, PRKDC, RAD21, SMC1A, SMC2, SMC3, SMC4, YWHAB, YWHAE, YWHAG, YWHAH, YWHAZ
